Paper: PMC11714913
Gene lists read by software from the paper's tables and supplementary files (Rummagene). Names were converted to human gene symbols, whatever the organism studied; row order is not kept.

Column: 12931_2025_3097_MOESM1_ESM.docx-0-Gene_symbol
Genes (8): TIPARP, IL6, ENPEP, MMP9, BPIFA2, MUC5AC, EGF, MMP7
